Gene lists read by software from the paper's tables and supplementary files (Rummagene). Names were converted to human gene symbols, whatever the organism studied; row order is not kept.

Genes (11): C2, MT-ATP6, MT-ATP8, MT-CYB, MT-ND1, MT-ND2, MT-ND3, MT-ND4, MT-ND4L, MT-ND5, MT-ND6
Column: Table3.XLSX-Sheet1-Locus

Genes (8): C12orf57, C3, C4A, C5, C6, C7, C9, SUPT20H
Column: Table6.XLSX-Sheet1-Position

Paper: PMC11035818
